Paper: PMC4317298
Source: Rummagene, which extracts columns of genes from supplementary tables. Genes are given as human symbols even where the study used another organism, and not in the table's order.

Column: v1.xml-Table_1-Molecular_adjuvant
Genes (5): IFNL3, IL15, IL18, IL2, IL7
